Source: Rummagene, which extracts columns of genes from supplementary tables. Genes are given as human symbols even where the study used another organism, and not in the table's order.

Genes (7): ABCC1, POR, UGT1A4, ABCB1, CYP1A2, CYP3A4, CYP2D6
Column: pone.0300511.s002.docx-3-Gene_s

Genes (12): TMEM18, RBFOX1, HCRTR1, SREBF1, GNPDA2, BDNF, SH2B1, SCAP, HTR2C, HRH3, HRH1, HCRTR2
Column: pone.0300511.s002.docx-7-Unnamed_1

Genes (5): HTR1A, CYP2D6, HTR2C, CYP3A5, DRD2
Column: pone.0300511.s002.docx-8-Gene_1

Paper: PMC11006179
